Paper: PMC10943199
Gene lists read by software from the paper's tables and supplementary files (Rummagene). Names were converted to human gene symbols, whatever the organism studied; row order is not kept.

Column: 41598_2024_55870_MOESM2_ESM.xlsx-DEGs_PRJNA559155_log2FC_1_5-ensembl_gene_id; 41598_2024_55870_MOESM2_ESM.xlsx-DEGs_PRJNA559155_log2FC_1_5-external_gene_name
Genes (188): ABCF1, ACKR1, ACTB, ADAM29, ADPRM, AFG1L, AK7, AMIGO2, ARF3, ARFGEF2, ARK2C, ASAH2B, ASPM, ASPN, ATP12A, ATP6V1G1, BCL2L2-PABPN1, BET1L, BIRC3, BPIFC, BPTF, C4BPB, CALD1, CASP4, CBLC, CCDC117, CCDC32, CCKBR, CCL11, CD81, CDK17, CEBPZ, CEP57, CHRNA5, CHST13, CIMAP1A, CLDN11, CLEC20A, CRACDL, CRCT1, CRIP2, CTSO, CYP2A6, DDX27, DDX51, DNAJA2, DOCK11, DUSP12, DYM, DYRK3, EBP, EFCAB3, EFL1, ELMOD3, ETF1, F7, FAM76A, FAXDC2, FGL1, FLG, FOXD1, FXYD1, FXYD4, FYTTD1, GRM3, GTF2H2C, GTF3A, HDDC2, HDHD3, HELZ2, HERC2, HMGB3, HYAL4, HYCC1, IFITM2, IFNA6, IGSF23, IHO1, IL17RE, IQSEC2, IREB2, ITGB1BP1, JADE2, KARS1, KLHDC3, KMT2A, KPRP, KRT25, KRT80, LAX1, LCE1F, LCE2D, LCN10, LDLR, LRRC74A, LSM6, MAGEE2, MAML3, MAP4K3, MNDA, MROH9, MRPL37, MTIF3, NDFIP1, NKAP, NOP14, NSG1, OGFRL1, OLIG1, OLIG2, OR2V1, OR2V2, OR4D9, ORMDL2, OSBPL7, PANK1, PAQR6, PER3, PFKFB2, PIGL, PITPNM1, PKD2L2, PKN2, POLR1A, POPDC2, PPP1R14C, PRAC1, PRAP1, PROCR, PRSS41, PRSS56, PSMA2, PTGDR, PTK2B, RABGAP1L, RANBP2, RAPGEFL1, RGP1, RPL17, RSBN1, RTF2, S100A11, SEC23A, SEZ6L, SKIL, SLC15A3, SLC16A1, SLC2A3, SLC35E1, SLC38A4, SLFN12, SNX7, SOS1, SPAG11B, SPZ1, SREBF1, SV2B, SYNGR4, TCEAL9, TECTB, THAP12, THEM4, TLE4, TMEM143, TMEM9B, TRIM33, TRPC4AP, TTC4, UBAC2, UBE2D1, UBFD1, UGT1A8, USP17L28, VAMP3, VCF1, VKORC1L1, VXN, WASHC2C, WDTC1, ZC3H11B, ZDHHC6, ZNF174, ZNF225, ZNF497, ZNF691, ZNF729, ZNF98, ZWILCH

Column: 41598_2024_55870_MOESM2_ESM.xlsx-DEGs_GSE39073_log2FC_2-Gene_symbol
Genes (369): AADAT, AAK1, ABR, ACSL1, ACSL5, ACSM3, ADCY7, ADD2, AFF3, AGK, AHNAK, AIF1, ALDH1L2, ALS2, ANKFN1, ANKRD18A, ANKRD22, ANPEP, ANXA1, AP1S2, APBB2, APP, ARHGAP12, ARHGAP21, ARHGAP45, ARHGEF12, ARID5B, ARL5B, ATP10D, ATP11C, ATP8A1, ATP8B2, ATP8B4, ATRN, B3GALNT1, BAZ2B, BCL2, BEX1, BIVM, BMI1, BNIP3, C3, CAPG, CASK, CASP1, CCNA1, CCNYL1, CCR2, CD200, CD34, CD55, CD69, CD96, CDK2AP1, CEP15, CHD7, CHFR, CHPT1, CKB, CLEC12A, CLEC2D, CLEC5A, CLGN, CLTCL1, CMBL, CMTM7, CNKSR3, COCH, CPEB2, CPM, CPQ, CRYBG1, CRYZ, CSF2RA, CSMD3, CTDSPL, CTSG, CXCR2, CXCR4, CYTL1, DAB2, DACH1, DAPK1, DCBLD2, DDAH1, DDX3Y, DLL3, DNAJA2, DNAJC1, DOCK10, DOCK5, DOCK7, DPYD, DPYSL2, DRAM1, E2F5, ECI2, EIF1AY, EIF2AK2, ELAC2, EMB, ENC1, ENPP2, EPB41L2, EPB41L3, ERG, EVI2B, FAF2, FAM171A1, FAM171B, FAR2, FBN2, FBXO21, FCHO2, FGL2, FLNA, FLT3, FNBP1L, FOS, FRY, GAB1, GANC, GAS6, GCA, GCNT2, GGTA1, GLCE, GLIPR1, GOLM1, GPC3, GPR132, GPR63, GRB10, GSAP, GTSF1, GYPC, HAL, HCK, HCST, HDGFL3, HGF, HHEX, HORMAD1, HOXA9, HRH2, IFI16, IFITM3, IGF2BP1, IGF2BP3, IGSF10, IKZF2, IL17RA, IL18RAP, IL1RAP, IL2RG, IL6R, IPCEF1, IRF8, IRX3, ITGA6, ITGAL, ITGAV, ITGB2, ITPR2, JAM3, KCNN2, KCNQ5, KDM5D, KIAA0930, KIF1B, KIT, KLF12, KYNU, LAMP5, LAPTM4B, LAPTM5, LCMT2, LCP1, LGALS1, LGR4, LILRB4, LIMS4, LIN28B, LPGAT1, LPXN, LRP6, LTA4H, LY86, LYZ, MAGI3, MAML3, MAP3K15, MBOAT1, MBOAT2, MCUB, MEF2D, MEIS1, MEST, MICAL1, MILR1, MKNK1, MLLT11, MOV10, MPO, MRFAP1L1, MS4A14, MS4A3, MS4A6A, MSRB3, MT1F, MT1G, MYCN, MYO18B, MYO1F, NAGA, NCKAP1, NDFIP2, NDST1, NEDD4L, NET1, NIPAL2, NKG7, NMT2, NOTCH2, NUDT7, NXF3, OSBPL3, OSBPL9, P2RY2, P2RY8, PARVG, PBX3, PGAP1, PGM1, PHKA1, PIK3AP1, PIK3R3, PIWIL4, PLAC8, PLCB1, PLCG1, PLD4, PLP2, PLS1, PLS3, POGLUT2, PPP1R27, PREX1, PRKCD, PRKCQ, PRNP, PRRG4, PRXL2A, PTK2, PTK2B, PTPN12, PTPN6, PTPRF, PTPRJ, PXYLP1, PYCARD, QNG1, RANBP17, RASSF2, RASSF5, RCN1, REEP6, RFLNB, RGPD2, RHEX, RHOBTB3, RNASE2, RNF157, RPS4Y1, RPS6KA1, RRM2B, RTKN2, RUNX1T1, RYK, S100A10, SAMD9, SATB2, SBF2, SCCPDH, SEPTIN5, SERPINB6, SERPINB8, SERPINI2, SIPA1L1, SLAIN1, SLC16A10, SLC18A2, SLC19A2, SLC22A15, SLC25A4, SLC35F2, SLC38A1, SLC44A1, SLC4A7, SLC7A2, SLC9A7, SLCO5A1, SLFN11, SNTB1, SNURF, SOAT1, SORT1, SPARC, SPNS3, SPRY2, SPTAN1, SPTBN1, SRGN, STAM, STAT5A, STXBP5, SV2A, SYCP2, SYK, TARP, TASL, TCIRG1, TDRD7, TES, TET1, TEX15, TFDP2, TFEC, TIFAB, TIMP2, TLE4, TLR2, TM6SF1, TM7SF3, TMEM71, TMSB15B, TMTC2, TNFRSF10B, TNS3, TOX, TRIM16, TRIM22, TRIO, TSPAN13, TSTD1, TTC14, TTC39C, TTC7A, UBASH3B, UNC5C, UNC93B1, USP6NL, UTRN, UTY, VAV3, VIM, WDR49, WHAMM, XAF1, ZEB1, ZFP82, ZNF117, ZNF185, ZNF518B, ZNF711, ZNF808, ZNF827, ZNF83, ZNF93

Column: 41598_2024_55870_MOESM2_ESM.xlsx-DEGs_GSE39073_log2FC_2-Ensembl_gene_ID
Genes (368): AADAT, AAK1, ABR, ACSL1, ACSL5, ACSM3, ADCY7, ADD2, AFF3, AGK, AHNAK, AIF1, ALDH1L2, ALS2, ANKFN1, ANKRD18A, ANKRD22, ANPEP, ANXA1, AP1S2, APBB2, APP, ARHGAP12, ARHGAP21, ARHGAP45, ARHGEF12, ARID5B, ARL5B, ATP10D, ATP11C, ATP8A1, ATP8B2, ATP8B4, ATRN, B3GALNT1, BAZ2B, BCL2, BEX1, BIVM, BMI1, BNIP3, C3, CAPG, CASK, CASP1, CCNA1, CCNYL1, CCR2, CD200, CD34, CD55, CD69, CD96, CDK2AP1, CEP15, CHD7, CHFR, CHPT1, CKB, CLEC12A, CLEC2D, CLEC5A, CLGN, CLTCL1, CMBL, CMTM7, CNKSR3, COCH, CPEB2, CPM, CPQ, CRYBG1, CRYZ, CSF2RA, CSMD3, CTDSPL, CTSG, CXCR2, CXCR4, CYTL1, DAB2, DACH1, DAPK1, DCBLD2, DDAH1, DDX3Y, DLL3, DNAJA2, DNAJC1, DOCK10, DOCK5, DOCK7, DPYD, DPYSL2, DRAM1, E2F5, ECI2, EIF1AY, EIF2AK2, ELAC2, EMB, ENC1, ENPP2, EPB41L2, EPB41L3, ERG, EVI2B, FAF2, FAM171A1, FAM171B, FAR2, FBN2, FBXO21, FCHO2, FGL2, FLNA, FLT3, FNBP1L, FOS, FRY, GAB1, GANC, GAS6, GCA, GCNT2, GGTA1, GLCE, GLIPR1, GOLM1, GPC3, GPR132, GPR63, GRB10, GSAP, GTSF1, GYPC, HAL, HCK, HCST, HDGFL3, HGF, HHEX, HORMAD1, HOXA9, HRH2, IFI16, IFITM3, IGF2BP1, IGF2BP3, IGSF10, IKZF2, IL17RA, IL18RAP, IL1RAP, IL2RG, IL6R, IPCEF1, IRF8, IRX3, ITGA6, ITGAL, ITGAV, ITGB2, ITPR2, JAM3, KCNN2, KCNQ5, KDM5D, KIAA0930, KIF1B, KIT, KLF12, KYNU, LAMP5, LAPTM4B, LAPTM5, LCMT2, LCP1, LGALS1, LGR4, LILRB4, LIMS4, LIN28B, LPGAT1, LPXN, LRP6, LTA4H, LY86, LYZ, MAGI3, MAML3, MAP3K15, MBOAT1, MBOAT2, MCUB, MEF2D, MEIS1, MEST, MICAL1, MILR1, MKNK1, MLLT11, MOV10, MPO, MRFAP1L1, MS4A14, MS4A3, MS4A6A, MSRB3, MT1F, MT1G, MYCN, MYO18B, MYO1F, NAGA, NCKAP1, NDFIP2, NDST1, NEDD4L, NET1, NIPAL2, NKG7, NMT2, NOTCH2, NUDT7, NXF3, OSBPL3, OSBPL9, P2RY2, P2RY8, PARVG, PBX3, PGAP1, PGM1, PHKA1, PIK3AP1, PIK3R3, PIWIL4, PLAC8, PLCB1, PLCG1, PLD4, PLP2, PLS1, PLS3, POGLUT2, PPP1R27, PREX1, PRKCD, PRKCQ, PRNP, PRRG4, PRXL2A, PTK2, PTK2B, PTPN12, PTPN6, PTPRF, PTPRJ, PXYLP1, PYCARD, QNG1, RANBP17, RASSF2, RASSF5, RCN1, REEP6, RFLNB, RGPD2, RHEX, RHOBTB3, RNASE2, RNF157, RPS4Y1, RPS6KA1, RRM2B, RTKN2, RUNX1T1, RYK, S100A10, SAMD9, SATB2, SBF2, SCCPDH, SEPTIN5, SERPINB6, SERPINB8, SERPINI2, SIPA1L1, SLAIN1, SLC16A10, SLC18A2, SLC19A2, SLC22A15, SLC25A4, SLC35F2, SLC38A1, SLC44A1, SLC4A7, SLC7A2, SLC9A7, SLCO5A1, SLFN11, SNTB1, SNURF, SOAT1, SORT1, SPARC, SPNS3, SPRY2, SPTAN1, SPTBN1, SRGN, STAM, STAT5A, STXBP5, SV2A, SYCP2, SYK, TARP, TASL, TCIRG1, TDRD7, TES, TET1, TEX15, TFDP2, TFEC, TIFAB, TIMP2, TLE4, TLR2, TM6SF1, TM7SF3, TMEM71, TMSB15B, TMTC2, TNFRSF10B, TNS3, TOX, TRIM16, TRIM22, TRIO, TSPAN13, TSTD1, TTC14, TTC39C, TTC7A, UBASH3B, UNC5C, UNC93B1, USP6NL, UTRN, UTY, VAV3, VIM, WDR49, WHAMM, XAF1, ZEB1, ZFP82, ZNF185, ZNF518B, ZNF711, ZNF808, ZNF827, ZNF83, ZNF93

Column: 41598_2024_55870_MOESM2_ESM.xlsx-DEGs_GSE9633_log2FC_2-Gene_symbol; 41598_2024_55870_MOESM2_ESM.xlsx-DEGs_GSE9633_log2FC_2-Ensembl_Gene_ID
Genes (189): ACSM3, ADAMTS3, ADGRG1, ADORA2B, AGTR1, AHNAK2, AKAP9, ALB, ALDH1A3, ANXA3, APOH, AR, AREG, ARHGAP6, ARL4C, ASS1, ATP2B4, AVPI1, BCOR, BHLHE40, C3, CADPS2, CAMK1, CAPG, CASP4, CAV1, CAV2, CD55, CDA, CDH3, CDK19, CDKN2A, CHST15, CLDN1, CLIC3, COLEC12, CREB3L1, CST6, CTSB, CTSV, CYP4F8, DDX60, DHRS1, DRAM1, DSG2, ELAPOR1, ELOVL2, F11R, FAM110B, FAM234B, FERMT1, FGD6, FGF13, FOXO1, FSCN1, GABRB3, GADD45A, GADD45B, GAS6, GJB3, GM2A, GNA15, GOLGA8A, GPC1, GPR161, GPR87, GSDME, GSTP1, GUCY1B1, HGD, HGF, HLA-A, HLA-E, HLA-G, HOXA1, HPSE, HSD17B11, HSPA2, IER3, IFI44, IFI6, IFIT1, IFIT2, IFITM1, IFITM2, IFITM3, IGSF3, IL18, IL32, INAVA, IRF9, ISG20, ITGA3, ITGB4, KIF1A, KLF6, KLK2, KRT6A, KRT7, LAMA3, LAMB3, LAMC2, LAMP3, LCN2, LEF1, LGALS3BP, LPCAT4, LTBP2, MAN1C1, MAN2A1, MCCC2, MEAK7, MET, MMP14, MREG, MSN, MX1, MYBPC1, NKX3-1, NMI, NPC1, OLFML2A, OPTN, P2RX5, PALLD, PDLIM1, PDZD2, PITPNC1, PITX1, PLA2G4C, PLA2G7, PLAU, PLEK2, PLK2, PMAIP1, PPL, PPM1E, PRKAR2B, PRRG4, PTCH1, PYGL, RAB32, RAC2, RAP1GAP, RGS20, RIGI, RRAGD, RRAS, S100A14, S100A2, SCEL, SCG3, SCGB2A1, SCUBE2, SERPINB5, SIK1, SMCO4, SMPDL3A, SNAI2, SOBP, SOCS2, SQOR, ST6GALNAC2, STAT1, STK17A, SVIL, SYS1, TARP, TCF7L1, TDRD1, TFAP2C, TGFB2, TGFBR2, TIPARP, TMOD3, TNFAIP3, TNFAIP8, TOX3, TRIM16, TRIM38, TRIP10, TSPAN6, TSPAN8, VAMP8, ZBED2, ZBTB20, ZDHHC7, ZFP36L1, ZNF185
